Paper: PMC9322830
Gene lists read by software from the paper's tables and supplementary files (Rummagene). Names were converted to human gene symbols, whatever the organism studied; row order is not kept.

Column: ijms-23-07624.nxml--Compound
Caption: we also irradiated cells not treated with the drug. The results are reported in **Table 2**  Cytotoxicity of the ligands L1, L2, and L3, and the complexes C1, C2, C3, C4, and C5 (IC50 values) towards A549 human lung cancer cells after incubation for 24 h in the absence (dark) and presence of blue light irradiation for 3 h (λ = 420 nm, power 4.5 J/cm2). The IC50 of [(η6-p-cym)Ru(N,N′-bpy)Cl](PF6) (C4) and [(η6-p-cym)Ru(N,N′-bpy)L](SO3CF3)2 (L = N-4-formylpyridine-2-quinolinecarboxaldehydethiocarbohydrazone) (C5) are reported for comparisonL1C1L2C2L3C3C4C5
Genes (5): C2 C3 C4A C5 CYRIB
